Paper: PMC13677734
Gene lists read by software from the paper's tables and supplementary files (Rummagene). Names were converted to human gene symbols, whatever the organism studied; row order is not kept.

Column: 42004_2026_2100_MOESM1_ESM.pdf-1-KDM2A
Genes (25): KDM2B KDM4B KDM5D KDM6B JMJD1C KDM5C PHF8 JARID2 RIOX1 KDM2A KDM6A KDM8 PHF2 KDM5A KDM4D RIOX2 KDM4E UTY KDM5B KDM3B KDM3A KDM4C KDM7A KDM1A KDM4A

Column: 42004_2026_2100_MOESM3_ESM.xlsx-Figure_6a-Figure_6a; 42004_2026_2100_MOESM3_ESM.xlsx-Figure_6c_d-Figure_6c_d
Genes (117): FLG FAR2 ANO7 ZDHHC4 AFAP1L1 HPDL ZP3 PNPLA4 SERP2 MEIOB CRABP2 SDC1 INA ZNF354C ZFP82 ANKRD29 SLC25A43 RAC3 DMC1 NICN1 TFR2 F12 MDK PROM1 TNFRSF9 NRDE2 POLE2 SPTBN2 FNDC4 TCF7L1 KCNAB2 SRSF12 ST6GALNAC3 JAM2 NHLRC1 ARSD FOXD3 IL27RA DNPH1 MEST SNX10 ECHDC2 PCOLCE2 PPM1M RBP7 TMEM25 DIPK1B KRABD1 MAGEA9B ELOVL7 LIMD2 INHBE FCGRT PSTPIP2 FBXO6 SUSD1 USP51 SATB1 NFE2L3 PRTFDC1 RINL C3orf80 ANKRD7 DHCR7 ZNF853 SYNGR1 HOPX IL12A RBPMS2 MAGEB1 KCTD15 ATP6V0E2 SLC33A2 MAP1LC3A FTCDNL1 CGREF1 SLC16A9 IL32 MAPK12 SLC12A8 BIK ZFP28 GPX7 EFEMP1 ZNF501 ARL10 TLR2 BST1 CCDC122 AP1G2 PICK1 C1QTNF2 TMEM86A FOXE1 TRIM47 ACOT4 CALHM6 DTX3 MYEF2 EPCAM PRXL2A SLC16A14 FLOT2 CYB561 SYCP2 ADPRH TMEM54 COL25A1 ZNF32 MCCC2 NME4 LGALSL IGFBP3 ZNF605 DCLK1 GPRASP1 ZNF518A

Column: 42004_2026_2100_MOESM3_ESM.xlsx-Figure_6e-Figure_6e
Genes (28): ST6GALNAC3 NME4 LIMD2 FNDC4 BST1 PRTFDC1 ZNF518A CRABP2 RBP7 SRSF12 LGALSL FCGRT DNPH1 TCF7L1 RAC3 SDC1 DTX3 TMEM54 TRIM47 MDK ARL10 CYB561 TMEM25 FOXE1 IL27RA SLC33A2 MAP1LC3A PICK1

Column: 42004_2026_2100_MOESM3_ESM.xlsx-Supplementary_Figure_5a-Supplementary_Figure_5a; 42004_2026_2100_MOESM3_ESM.xlsx-Supplementary_Figure_5c-Supplementary_Figure_5c
Genes (220): PRRX2 WNT2 RRAGA IL27RA KNTC1 PDLIM2 MGMT HOXB7 TMEM98 TSPAN15 QPCT HSBP1L1 GPNMB STARD10 TGM2 RIMBP3C ENPP5 USE1 C5orf63 PCBD1 CTSC CD27 SPATA13 WHRN SLC25A4 HOPX H2BC12 MMP15 CXCL8 WDR62 RGS10 CEP170B ARL10 HSPB3 AFAP1L2 BLVRA NXPH2 MAPKAPK2 MAP1LC3A EBF4 ARL9 ZNF646 WNT5B KDELR3 NPTXR SMCO4 CYB561 POLE ZC3H12B ZNF423 SREBF2 H1-0 CLDN23 SH2D4A CTHRC1 FAM53B GARRE1 NIPSNAP1 ANAPC1 FUCA1 POLE4 SRSF12 DDIT4L FOXE1 MANSC1 TUBB2B RBP7 RBP4 PRSS35 DENND4C TNFSF12 FAM221A F2RL1 LYSMD2 SESN3 RGS9 CIB2 PRDX2 TSPAN2 STAT5A DUSP23 THNSL2 SMAGP GRAMD1B FREM1 PLAAT3 SDHAF4 PLAU P4HA3 PLA2R1 FCGRT COPZ2 NUDT17 CPS1 IFI30 DCHS1 CCBE1 CLGN TSPAN31 ANKDD1A TAF13 TCEAL1 NGF RBP1 GAS7 DIPK2A FMC1 PRTFDC1 MDK CRYBG1 MFAP2 LRBA IL32 CAMK1 FZD4 TEK TRNP1 MEIS1 NME4 ANPEP TMEM54 PAXX H4C5 LTBP1 ADGRL2 ZNF518A LRRC7 CIT TMEM25 FAM117B GCA RAC3 GPR63 SPAG16 SLC39A4 CLYBL DMXL2 H3C11 KIF5A CEP15 PODN DNPH1 SPOCK1 LIMS2 USP9X DIP2B RNF157 PTX3 ETNK2 TDRD9 H2BC18 FCMR ST6GALNAC3 AHCTF1 DYSF TCF7L1 LIMD2 MAP3K1 LYPD6B TRIM36 SH3TC2 NPIPB3 ADGRB1 SOX8 LRRC37A2 FLG FRAT1 BST1 PLTP FNDC4 PYCARD MELTF PAQR7 PICK1 DTX3 TRIM47 TLE2 PTGER2 RAB3IL1 CCDC159 IGF2 KLHL29 LGALSL SLC33A2 DSC2 PLPP2 MAP3K10 SLC44A3 PER3 ADCK2 FKBP11 IGFBP6 CENPV TNN CMBL C1GALT1C1L AAMDC SDC1 PDE4D DOCK11 PLCG2 SOCS2 RHBDF2 IGFBP4 PLCG1 MISO1 SOX13 LPL MAFA KLHL15 HSPA2 KLHL24 MARCHF2 DOCK4 LRRC17 EVI5L ALG10B CRABP2 GPX3 ACTRT3

Column: 42004_2026_2100_MOESM3_ESM.xlsx-Supplementary_Figure_6a_b-Supplementary_Figure_6a_b
Genes (2325): NKX2-4 PTHLH SLC28A3 ACVR1C NAV2 LIX1 RSPO2 RALGDS LIPG KIF5A ZNF239 PLA1A SLC5A12 AMT BOK HLA-C DAB2 ITGB2 MAP10 DUSP6 ITIH5 EPHB6 PTPN20 C1orf56 GNA14 GREB1L MOV10L1 ATF6B CA2 SLC17A7 CSMD2 SLC35F2 MAGEA6 DTNB JAKMIP2 RASSF4 EPPK1 NBPF6 FAAH FN1 TBX15 TMEM144 ATCAY ADGRE5 SLITRK2 FHIT SH3BP1 PTGES3L GNRH1 SDR42E1 SLIT2 GNG11 CFAP45 REEP1 PCDHB10 EPCAM ADAM23 PDE4A DBH ZNF556 COCH FCGR2A FAM50B FGF1 PHETA2 METRN MCF2L UMODL1 ZNF677 NFIB PRSS23 EXPH5 GLIS1 N4BP2L1 HYAL4 FGF18 TENT5C NLRP2B AKR1E2 SNTG2 MISP3 SLC4A4 EFNA5 EMILIN2 MYC GPNMB PODNL1 ADIRF KLF5 DLG3 CYP27C1 TNFRSF10A ADRA1D PTER F10 SGSH ZNF140 TBCE TEK EFNA1 ABCD2 IGFBP5 IRX2 LRRK1 NFATC4 PSD2 TCEA1 CCL28 SP6 EFCAB6 TMTC4 KCNK6 CCDC106 SOX30 PGM2L1 SYT15 GLI1 TAMALIN CDS1 FRMPD3 NTF4 KLF2 ITGA11 P2RY1 MAP3K5 ADGRG6 IGF2BP1 TXN CILP2 ABCA2 SLC36A1 RBM19 SLC44A3 GBP5 ME3 ZNF667 RCSD1 GPRC5B CIART RHOU UBE3B AFAP1L2 MATN3 PPM1L PTPRQ CPE ABHD14A EAF2 UQCC5 DHX16 LY96 ADRB2 PTPN22 NPR2 ZNF704 RAB37 C1orf116 CCDC181 PFKM SORT1 ARHGAP29 FBXO43 IQUB NKX3-2 OTOGL OPN3 HIVEP3 STEAP1B MYOZ3 SPHK1 MEIOB RASGEF1C KIF6 IQGAP3 PLAT RGS14 ARMC1 OSBP2 ITGB3 BEND7 FRMPD4 MACROH2A2 CPPED1 KLHL29 PDIA5 MIER2 CADPS2 HTR1F SLC16A4 H3C12 FGF5 NUP210 ADSS2 DOCK3 NCF2 SMC1B LRRTM2 STXBP6 NRDE2 PALM2AKAP2 NPY4R ANKRD30B C11orf96 STK32A VPS37A RGPD3 FOXP2 FERMT3 SBSPON ITPRIPL1 GZMK EFEMP1 CLIC5 ZNF878 SLC26A4 ZNF471 GNG3 TUSC1 CDH13 ARHGEF25 ETV4 TFPI2 RASL11B PLCH1 NOL4 ERO1B MGAT4A KERA HOXD1 ZNF585B PHKA1 PCBP3 BEST1 INPP5D PCDH10 IGFN1 CSAG2 PAMR1 VWA5A MAFF GPC2 CFAP298-TCP10L ECHDC3 AKR1C1 AFAP1L1 PCDHB6 CRACD ISL1 SH2D4A FLVCR2 SOST MID2 RGS22 NKX3-1 H2AC13 PSAT1 CCDC88C SELL PDE1C RGMA LGR5 GRIK2 GRHL3 DIPK2A ATP2A3 PTGFRN ADAP1 GMFG MMP17 LRRC37A2 MYORG VILL TREML4 RAB34 TUBB2B KRT16 LTA4H IHO1 GPR35 ERVMER34-1 IGFBP7 LGALS4 LRMDA ZDBF2 OSBPL10 ANXA2R SKAP1 FLT1 DDX3Y ADAMTS17 ERMN VWA1 AQP1 SHTN1 ZNF571 ITGA2 GRIN2C GRIK4 PAX3 LRATD1 CPS1 ZNF429 GABRA3 HAL SIM1 SYT11 TMEM150C CHAC2 WDR88 MICAL1 AUTS2 TAFA2 TUBB6 FAM9C TMEM100 BHLHE41 EML6 KISS1 INSR PGCKA1 TIMP4 LRFN1 PRSS12 WNT10B PLEKHN1 BNC1 RBM24 MTMR9 C4BPB PODN PLD6 ZNF575 HOXA6 STOX2 ADAM12 TMEM216 GALNT16 CAPSL DHRS11 FAM124A FGF19 PRMT2IP CCL2 HMCN2 CAMTA1 DKK2 HMSD CSDC2 TLR4 HOXC11 CLSTN3 MSMO1 BAHCC1 PCDHB14 GPI ZYG11A RBM47 GADD45G DMRTA2 SPINT2 MARK1 SHISA2 CCL26 SLC33A2 FBXO17 CARD16 PCDHGB7 RIPK4 ENO3 ELAVL2 PTPRN FTCDNL1 GDF6 TSPAN7 ZNF572 ANO4 TNFRSF10B GJA3 MAGEC1 QPRT GATA6 CTAG2 DDIT4L NKX2-1 ZNF536 SOX18 UCP2 ANKRD7 ARHGAP20 TUBG2 JPH1 BEST3 OTX2 GALNT17 RBPMS2 TCHH TUB MEGF6 CAND2 PTPRZ1 FAM20A UCN LRP1 SHANK2 PLS1 CCDC136 NLRP11 MAGEB1 RYR2 MET KCNE4 ID3 TXK CBLN2 SAMD10 C1QTNF1 CCBE1 NKX6-1 RAC2 SLC7A8 PTPRN2 FRAS1 NTRK3 SZT2 NTF3 ZNF860 IFITM5 CLEC2B TANC2 FAM117B RPL39L CTH SPATA4 MMRN2 SORL1 CA11 LHB SALL2 NR2F1 NSMAF QPCT CKB OMG GAS1 ADAMTS2 P2RY8 MAGEA3 TSNARE1 ULBP1 EPHA5 SERPINH1 RYR3 CCDC178 PLBD1 GAS7 DACH1 FXYD5 ZNF497 RAP1GAP2 COL3A1 KLRG1 MYOCD KIAA1958 CA3 SLC9A2 ZNF829 USE1 SUSD1 NPTN ACOX2 ELL3 PTGER3 SCUBE1 ZNF737 COL13A1 RAMP1 PCDHGA11 P2RX7 PKP2 GNG4 ZNF10 CSAG3 ZNF573 INHBC CSGALNACT1 CFAP58 WFDC1 MAN2C1 SYT10 TSPAN12 ZNF483 SRRM4 GUCY1A2 EPB41L3 GPM6A HSD3B7 ZP1 MPP2 ZNF439 EPYC MACROD2 EDA2R LSP1 NDRG2 FNDC10 RIMS2 F11R IL1R1 SLC6A8 TMEM170B STYK1 ZNF879 ADAMTS7 BRD2 GUCA1B ZNF283 NAP1L3 SLC29A1 CNTN4 ELOVL4 ZNF569 MSRA LOC102724560 SHFL ONECUT2 C5AR2 RORB MAPK10 TLE5 ASRGL1 ZNF488 DDIT3 SAXO2 NSUN7 GSAP PTPRB SLC14A1 SALL3 WNT2 CD14 FBXO25 SCUBE3 PTGES RAD21L1 TNIP1 SYNDIG1 TBC1D30 PRICKLE1 LNX1 PROM1 EXD3 HOPX FPR2 PDE4B UBE2E2 KCTD12 CXCL2 ONECUT1 IBSP IFT38 LYPD6B MFHAS1 GFI1 ADGRF4 DRD1 CSPG4 MESP1 PPP1R3B APCDD1 SYBU C1R RAB27B LYNX1 ARHGAP44 OAS2 ZSWIM5 WIF1 FNDC4 SLC25A43 RASSF9 COL9A2 SYT14 PNMA2 TMEM244 ABHD8 SHBG SECTM1 CPT1A BCAM MTRF1 REPS2 SEMA3E ABCG1 CYGB MCTP2 PTPRU SIGIRR KIT FBLN5 ROR2 CMBL PLA2G4C TPCN2 POLN ZBTB21 TM9SF2 ZNF850 NES NEMP2 OPLAH SYT1 UCHL1 GPR173 PTX3 NPIPB2 KRT77 EHBP1L1 UTS2B LAMB1 EYA4 NPTX2 APOBEC3G GLYATL2 RUNDC3B ATP8B1 C1QL3 NKX2-5 CARS2 DLX4 PWWP2B DOCK9 MYOT PRKAR1B PIK3C2B OR2B6 MB GTF2H2C CRACR2A GPC6 SLC2A10 CHD5 AMFR BRINP1 MTARC2 DHRS3 CDH18 EYA2 LRRC10B SRGN KIF26A CASQ1 DCTN2 FREM1 RTN1 TTC38 MGST1 ABTB3 PPARG KIF21B PACRG NIM1K NAAA PHACTR1 DSG2 IER5L XYLT1 ROBO2 MAGEA1 RNF152 HMOX1 RBP1 CHRNA9 ERRFI1 SGCA ABCC9 NPTX1 SYTL2 CLDN1 TERT ZC4H2 TMTC1 SLC51B ZNF345 COL6A2 ERC2 NXNL2 TSLP SRPX CCDC170 ERICH5 CACNA1H STC2 GCNT4 ABLIM3 TOX3 DOK5 DPYSL2 ZNF844 PENK BBOX1 TMEM59L C3AR1 SBK1 EEF1AKMT3 LRRC15 ATP23 H3C10 APOBEC3F ANK3 DLX5 TSPAN15 PLEKHA7 TAFA5 GPX7 GPR55 PAPPA PLIN2 FBXO16 RASL10B SPSB4 LONRF2 KCNIP3 MICU3 DOK6 MOB3B ANTXR2 NFATC1 IRS2 PTPRO GRAMD1C ZNF513 RFTN2 IRAK1BP1 UBE2QL1 SCARA3 BCL11B BTG4 S100A3 BANK1 TGFB3 SPP1 GALNT13 ATF7IP2 H2AC25 MYL1 CD248 DRAM1 NICN1 IGF2 CARD10 TMEM71 ALDH1L2 TTLL7 PIK3CG LYN SHC3 ARHGAP25 TNIK ZNF354C NLGN4Y ARL16 ROS1 CRYBB2 PLA2R1 EFCAB5 SLCO2A1 P3H3 CCHCR1 INAFM1 GPRC5C FBLN7 LPAR5 RHD RASEF GCH1 SLC9A3 CTDSP2 ZBTB18 ICAM5 AK4 LIAT1 DNAI4 GSTA1 PDE10A GATA3 CYP27A1 PLA2G6 CAPG BICDL1 CAB39L SOSTDC1 GUCY1B1 GGN FAT3 LRRC66 PCDHGA2 H2BC14 KLF14 ZFAND4 PPP2R3C HAS2 BEX5 KRT76 TSPYL5 EOGT SLC26A7 PAXX PNPLA6 NLRC4 STON2 FKBP1B CCDC144A ADAM15 RIN1 VGLL3 NPIPB4 CRACDL PEAR1 ACTG2 SLITRK5 PFN2 EMID1 PARVG PPM1E PRSS35 KCNA7 PGAM2 ANO2 EFNA4 TPD52L1 ALDH1L1 RAVER2 MBD6 SLC44A5 YJEFN3 ZNF724 GPX1 IFITM1 F11 ACHE FMO3 DUSP4 FHIP2B APPL2 SP7 ATP6V0E2 AHNAK2 GPR146 PRDM13 MAPKAPK3 SLC1A7 SLCO4A1 PRXL2A PDK3 ADRA2C CDYL2 CMTM8 SLFN12L ZXDA JCAD PDPN ZNF486 TXLNB RAET1L HOXC12 AIF1L SULF2 BHLHE40 EPHA6 MAEL SEMA3A BCAS1 FAM162A ZNF506 EPHX4 HMX2 FADS3 TCF7 MEIS3 GBP4 MASP1 CPED1 H2BC11 ARNT2 EML2 PRUNE2 GHR EFNA3 ATP6V1B1 DPM3 SNPH SPEG VIPR1 MAN1C1 PAX6 HOXD3 DNAJC6 DACT1 WNK3 DUSP23 ENTREP1 DRG2 PCDH17 XKR6 CDON C5orf46 PLEKHG5 NDN OCIAD2 SSX1 RNLS TNS3 GSTM1 GAD1 PDE9A APBA2 ALOX5AP IFI30 LRRC17 TNFAIP6 HOXD13 FGFBP2 ENG B3GNT5 JPH3 ARR3 GOLGA6L9 MBNL3 HOXB8 ZMAT1 ZNF385B PLPP2 ADCY8 PCOLCE2 E2F5 DIPK1B SARM1 MILR1 COL4A1 ALPI VLDLR PSCA ASPSCR1 ASPH KRABD1 KRT79 LGALS12 CGB1 CDK18 ZNF726 CITED1 FAM107B NPNT AOPEP CMKLR2 EVA1C MYO1F INSC ZMAT4 GPR63 ELAPOR2 CREB5 GREM1 CASP1 KHDC1 PCDHB9 NFATC2 GPBAR1 GPR153 SYCP2L MMP19 NIPAL1 VDR LHFPL4 PARP9 TNFRSF19 ZNF491 KRT7 THSD1 HTR2A SHROOM2 ABCB1 HSBP1L1 EPHX2 CALHM6 S1PR1 ING1 SELENOM RAB38 TUBB B3GALT2 NINJ2 TDRP XIRP1 HKDC1 TNFRSF11B AP3B2 G0S2 SOD3 NPPB GLDN CALCB PLEKHH3 TMEM37 DNAH1 FXYD6 ATP8A1 ADM COL6A1 PCNX2 ARHGAP9 LRIG1 MTMR11 OLFM2 PRDX2 ARAP3 ZDHHC1 PAOX MAN1A1 PPP1R36 SDC1 CALHM5 CCDC73 RASGRF2 PTBP2 FKBP11 USP9Y HS3ST5 KCNJ2 SPATA9 CFH TNFRSF10D C6orf118 RASGEF1B MPPED2 RIBC2 CIB2 SYNPO2 ELMOD1 OLFM1 INHBB SLC9A9 FABP5 LHX8 SOX2 SLC8A3 FOXL2 ANKRD34A PLAAT3 MAGEB2 GDF15 HSPB1 FRMD3 PSG5 ERFE JAM3 ADAMTS3 ARL4A KIF13B TMEM200A BLCAP ODAPH LRRC75B ADPRH IL1B BEND5 FOXD3 SLC40A1 KIAA1671 TBKBP1 STK26 TFAP2A XKR8 SLC4A8 KRT15 PCDHB16 MAFB PIERCE1 ANKEF1 ICAM1 HHEX THBS2 CDO1 DCN MCRIP2 ZNF605 TGFB1I1 MMP16 FRMD5 ITGBL1 ACVRL1 WNT5B ZNRD2 TSPAN18 ITGA7 TNK2 MAP4K2 FAM53A ZNF114 ZNF91 ANKRD31 F8A1 MMP10 H2BC12 TXNDC2 SSUH2 SCIN MCOLN2 IL12A SHROOM4 CORO2B VARS2 HLA-F CPA5 FLRT1 PODXL2 PRSS36 TOGARAM2 LMF1 RGS16 RBPMS HOXA11 PLAAT1 FBLN1 FMN2 PCYOX1L ANGPT1 AIP ARG2 ALDH7A1 COL4A2 CATSPERE JAK3 DCST1 LIPH FGD4 EPS8L2 MAB21L2 SNTB1 TSFM BMPR1B MLLT11 ZXDB GPR45 SH3RF3 NIBAN1 SEZ6L2 SPATA6 PPP1R1B H3C3 CHD7 PXDNL PLCL1 BAALC S100A2 PCSK1N LRFN5 APOBEC3D RAB20 PYCR1 PKIA CPZ NACAD EVA1A ADAM22 ELMO1 PAK3 N4BP3 B4GALNT1 CADM1 CAV3 MXRA8 NXPH2 C8orf34 COL4A5 FAM184A RGS9 RAG1 LRRC7 LSS POMGNT2 INSYN2B DDR2 DEPTOR SAMD12 CCN2 HOXD4 DNAI3 HIC1 TMT1B PHGDH NDP GPR37 HOXB9 ZNF738 TAFA4 ANPEP NTM PLAUR NEXMIF DTX3 HPS1 LRATD2 FHIP1A ZNF443 MAB21L4 TBXA2R RTN4RL1 MTNR1A TG CTTN RTL5 ST6GAL1 HNF4G TM4SF18 SLN PCDH20 ALDH16A1 ZNF792 EOMES ARSJ C10orf90 DSC3 KLHL3 MED12L TNC PKDCC GPHN NDNF GPC3 PNPLA4 A2M JAM2 CCDC102B COL6A3 CDH8 TACC1 TAGAP FBLN2 ADAMTSL5 MECOM HAPLN1 SH2D5 STING1 FZD3 SPRY4 TMEM187 SATB1 ARHGAP45 CPO SDCBP ENOX1 ASB12 OLAH HHIPL2 EGFLAM LURAP1L NOTCH3 SLC41A2 GALNT14 ACSL5 ITPR2 APOBEC2 DPYSL5 S100A4 L3MBTL3 ATRX NME4 HMGN5 TWIST2 ANKRD6 HOXD10 TMEM25 FTCD RPS6KA2 ST6GAL2 RASSF7 TEX12 TRPC6 ZNF596 ZBTB8B PHF21B VCAM1 AJAP1 DPYSL4 PRR18 CAMK2N1 POU3F4 COLEC12 KBTBD12 PLAAT4 C6orf141 RASGRP3 MYT1L STC1 RAB42 TLE6 DLG4 PTGR2 SLC15A3 CRABP2 SFRP1 LCP1 MCCC2 WFDC3 ZNF736 NEFH SDK1 MRGPRF CEACAM1 DGAT2 RASA4B CYP2C8 ENPP2 MYCN MAGEA9B PCDHGA7 RBM11 LFNG KLHL4 CASP10 CD36 FERMT1 IQCK RPS4Y1 PCDHB13 LMCD1 PTH1R SLC15A2 TMEM220 LRRC8E PXYLP1 TDRD9 FKBP5 TGM2 CHN2 AHR SLC9B2 PCDHGB5 SWAP70 HSPB3 CTNND2 SPANXN1 EIF1AY H2BC5 UNC5D CACNA1G ZNF585A ABAT EDNRA MICB NPR3 HOMER2 ZNF563 BMP4 B4GALNT3 RASIP1 TRIM22 GDPD5 KIAA0040 KYNU CD22 GAREM2 PALM DHRS12 ZDHHC11 INSL4 ZIC5 ADCK2 EPHA2 ZNF793 GASK1A PRKG1 DMBX1 S1PR3 TEX11 BPNT2 ST18 TMEM255A GNAZ MED12 CELF4 F12 MAP3K21 F2RL2 LRRC20 DAPK2 FOXL2NB LOX ZNF649 CCND1 RAPGEF5 DAAM2 WDR17 NLRX1 PGM2 PITPNM2 SETD6 ADHFE1 MDM2 LRRN1 NAXD TRIM5 FOXS1 ATP6V1H TCF24 PARM1 CGB8 LRRN3 HOXA5 CDH12 RB1 RHBDF2 TSGA10 FOLR1 TUBA4A ZNF391 INHBE TM6SF1 SLC25A4 TRIP4 HFM1 DNALI1 DCHS2 KHDRBS2 CNIH2 GPR160 AMDHD1 CD96 MAGEA12 FLRT3 KRT17 EYA1 NCKIPSD ALPP NEURL1 FAAH2 CACNA2D1 MYO18B SPARC KHDRBS3 CTSZ CCL24 MGAT3 EFHD1 TMEM53 ARHGEF4 RGL4 FGFR2 SLC38A3 ZNF566 AQP3 MARVELD1 TMEM52B PAX8 CGB2 TNFSF10 DEPP1 SUCLG2 FZD7 CCIN PLXDC1 SLC9A7 NOSTRIN ADGRB1 TRABD2B FAP CADM4 CGB3 NAP1L2 NPAS2 NPIPB15 EMP1 PCDHB11 TMEM102 COL4A6 GSTM2 LGALS3 SPAG6 C12orf57 CHMP4C CHSY3 HSPA12A EPHB2 INPP4B CPNE8 SHC4 PTPRR ZNF430 NHERF2 NKX2-6 IRAK3 ABCB4 PPP1R14A SEMA6C TMEM108 ZNF43 ACOT4 ABCG2 HMGA2 GTF2H4 TMC1 ZNF66 CCDC148 MYH3 PLAG1 HS6ST2 PCDHGA1 CTF1 PWP2 CASZ1 SGCD C5orf63 AFF3 COL25A1 MDGA2 BOC FBXL7 CEP126 PCDHGA10 CHST11 C1GALT1C1L PAGE2 TM4SF1 PYCARD HOXB13 ISM1 PTAFR CDK4 C1orf94 LDOC1 RNF175 ZNF681 XKR5 GLCCI1 CNRIP1 CTHRC1 FGFBP1 ERG NLGN1 CTNNA3 RAB39A ZNF577 SETMAR FOXC1 TLE2 DLX2 GJB2 PAGE5 SYTL5 KCNK3 VAX2 NTNG1 MEI4 CGB5 TK2 HLA-B MSS51 SEMA5A HMX3 AVPR1A ACSS3 NOX4 ZNF714 CAVIN2 KCNMA1 CCKAR PCDHGB1 CELSR2 LIF GPR15 SNORC POLR3G TRIM26 ADGRL2 RTP4 CGAS TRIB3 GIPC3 MTCL2 ASS1 VAV3 ZNF763 IRF5 PSTPIP2 SLC16A5 TRIM9 CSNK2B VAT1L DIO2 RASL12 PLPPR4 FOXF2 MYB ANK2 ANKRD13B PGF LAMB4 CYP11A1 CYRIB PHYHIPL DNAJC18 SLC7A5 EGFL7 ABCC2 ARPIN SYTL3 USP2 ATL3 DCBLD2 PTCH2 KCNN3 DDR1 CA9 ZNF253 PCED1A OSR1 LOXL4 ZNF215 CYP27B1 GKAP1 PANX3 DSC2 CUX2 FOXQ1 CTSF MFAP5 LMO1 CCDC8 DPEP1 ACSS1 H2AC6 RPS20 MAB21L3 SLC16A9 TGFBR3 GCA TLR5 SERPINB7 LRP5 GRIP2 FBXO41 AP1M2 RAB6B LHX2 ANXA3 ENDOV AKR1C3 SEMA3B RNF43 CDC7 RASD2 PDGFA AFF2 DOCK2 TFEB HOXC13 AGPAT1 VCX3B LPCAT1 MSX2 ADAMTS12 SQLE CCDC81 CUL9 PAX7 FLRT2 HECW2 GRIN3A TNKS CARD14 ASB8 RRM2 ITGB4 UNC93B1 GPR65 MFAP4 BDKRB2 TNS1 ADAM28 SP9 STX11 DHRS2 SFTA3 DRD2 A1BG CCDC68 VWDE NDRG4 THBD RXFP1 KCNJ15 KCNH7 SNAPC1 ARHGDIB NRTN GPR132 CACNA2D3 EYS CTSB OLR1 SLC29A3 S100Z RNF207 SESN3 EDIL3 IL1A UNC5B HLA-A NRN1 EFCC1 ADGRB3 C7orf57 SLC39A12 PRKAA2 LMNTD1 MYL10 ZNF404 RAB3B CRIP2 SPEF2 PTK2B ENPEP ZSCAN18 TMPRSS5 GATM FHAD1 FUCA1 ZNF214 NCKAP5 TRIM6 ZNF418 MMP1 H4C8 SLC27A6 MAGEC2 MBL2 DCAF4L1 PYGL EVI2B NR0B1 ELFN1 FAM133A SARDH TCIRG1 SMCO4 SMKR1 ZNF630 TARBP1 PSMF1 HSPB8 LSAMP SPINK1 L3MBTL4 TSPAN13 CDC42EP2 TMEM132B TMEM119 A4GALT FAIM PPP1R14C CXCL8 CNN1 PI15 SLC8A1 TRAF1 SERPINA9 FMOD FBXO32 GTF2H2 ANKRD1 PRAMEF20 RNF144B KIAA1614 H1-3 KLF9 PREX1 MSI1 MERTK TPK1 TNFAIP2 SPRED3 DCLK1 MYOM1 MGAT5B CCDC184 GLT8D2 EPB41 CLMB CNIH3 MEST PLCB1 GRB10 IRX1 CYRIA MKRN3 RAB9B SCAND3 CEP15 SLC45A1 PGGT1B PTPRD ZDHHC15 AIG1 ASB5 CACHD1 C3orf70 CGREF1 MFAP3L PRKN ESPNL KIF21A HEPH C14orf39 TRHDE SPOCK1 LANCL3 CYS1 PLXNA3 NEBL PTCH1 SHROOM1 AKAP12 PPP1R11 TMEM74 CSPG5 SCYL1 LAGE3 ASIC1 PRRC2A NEGR1 MPP4 PABPC4L ZNF185 MTUS1 TFPI PLXDC2 DESI2 NPDC1 PID1 SH3BP5L BCL11A THEM4 KLRD1 TH HCN1 EMILIN1 HOXD9 ATP6V1B2 MAP3K11 VEPH1 ARHGEF33 MUC13 STRBP KIF17 PPFIA3 FGF14 ZNF568 ITGA8 COL24A1 NLGN4X RFPL1 PDE6A ELOVL2 PILRA STAMBPL1 SLC13A1 VNN2 AMPH DUSP26 MDFI INA CTSK ASAH2 NR1H3 PDGFRB SPIN3 CTIF OTUD7A CGB7 FAM86B1 FCMR TP73 ALDH1A3 PAQR5 RNF157 MUC8 SLC12A2 TSPAN31 ARL9 KCTD9 GRID2 GPR18 CNKSR2 ACTBL2 MROH8 SPRY3 STK32B RPRM MAP7D2 BBS1 CISH EXOC8 HILPDA DTX4 P2RX1 CARMIL2 CCN4 F2RL1 USP43 MARCHF9 ERICH1 LPL ESM1 ELN TMEM171 MGMT SELENBP1 C5orf52 TNFAIP3 HTR7 NETO2 PLCB4 GDPD1 ZNF582 FOXO4 LOXL1 MYL5 CYYR1 GTF2IRD2 EPHA3 CLDN9 MCOLN3 ANO5 SLC16A10 USP18 SCN9A GSTT2B CARD6 RAB15 RASD1 ACP6 ASB15 HUNK CMPK2 PCDH12 OS9 FHOD3 MTMR8 PNMA6A SULT1C4 TRIB1 ZNF493 ZNF431 FUOM RAB41 RHCE NLRC3 UNC13B NID2 DBP NYNRIN SERPINB9 LAMA1 SLC38A4 SETBP1 CXADR PAPSS2 NKX2-2 PPFIA4 CTXN1 NBPF4 DOCK5 PLEKHG4B C8orf82 MORC4 SOX9 CFAP251 CTSH TAC3 FAM241B AK5 KCNN4 RIMS1 ELOVL7 C1S ODF2L FOXD2 EGLN3 HOXD11 TESMIN MAFA SERPINB2 GPR158 CLIC2 FOXL1 OR1J2 ZNF718 THTPA S100A16 FAM219A KCNK10 XAF1 SAMD5 BTBD8 CCDC88B AGAP2 BMP5 ZNF135 TRIM54 PIK3C2G KLRC2 DOCK1 CHFR PLXNA4 VGLL4 DYRK1B GAGE2A TP53 ALX4 PLAC9 EFEMP2 CFI HEYL CXCR4 GPRIN2 CSAG1 SLFNL1 CBS SHANK3 POLE2 ANGPT2 SNAI1 FAM78B AP1G2 TOX2 HOXA4 NRP2 ADAMTSL3 RFX8 SIX3 SERPINE1 FAM131C MAN2A1 HSPB7 ZNF790 DENND2C NPIPB12 CDH15 NXPH1 ACTR3C OLFML2A TENM1 PGD PTCHD4 SCG2 CKM RADX IGFBPL1 MIX23 INSYN2A PSG9 SERHL2 SSBP2 JADE2 SOX11 NT5M NUDT10 SH3TC2 ZNF442 DGKE PRDM8 ATP2B4 SP5 ATP7A ZNF30 RTN4R CLDN23 ICA1 NTAQ1 TRIM74 H2BC21 WDFY2 PXDN TTC9 FSTL4 DLC1 SH3GL3 FHDC1 CYP24A1 GALNT6 CFAP299 SGIP1 UBAP1L TAF1 CORO6 CABP4 CABCOCO1 FUCA2 ZNF540 GPR171 SYN1 IKZF3 VASH2 ZNF492 SLITRK4 RNF145 ARMH4 RELA TNFRSF21 TMEM272 HLF KRT1 DLX3 RNF150 FZD8 TYW1B GALNT15 KLHL23 ARMCX2 C14orf132 ANKRD18B TIPE3 ZFY ARHGEF28 SRC ZNF607 IP6K3 THSD7A COLQ ADGRV1 LDLRAD4 TMEM156 DNM1 SPTB SYNPO2L ALDH3B1 ZNF804A ST3GAL6 MAGEA4 RRAGA MAGEA2 CXCL14 ZNF84 CRYAB PLPP7 WSCD1 GNAO1 ZFHX2 GCNT2 HEY2 DEUP1 SKIDA1 LYPD5 RGCC C1RL MAGEA10 C1orf115 P3H2 PCNX3 SNED1 COLEC10 DOK7 MAPK12 FAXC TEC AVIL ZNF274 TMTC2 GATA2 GLMN PANX2 DPP7 RRAGD NOTUM SPON1 ABCA1 WNT11 PIGB GPD1L PCP4L1 MCTP1 LRCH2 GFRA1 TLCD4 SPANXD ZNF469 TOR4A RHBDL3 ZNF730 GFRA2 ACSM5 FBN1 SYCP2 MMP3 PLCXD2 RIMS3 ST8SIA4 GRAMD2B PRR16 LRP1B SNX10 FILIP1L FAM13C TMEM255B PLA2G4A FGF2 NCAM2 TBC1D7 EIF4E3 PARD6B THNSL2 ZNF141 ANK1 SYT17 LHX4 CYSLTR1 RNF130 METTL1 ARAP2 ARFGEF3 TTN CST7 DISP2 CPNE5 PCDHGB2 MAPK8IP1 CHAC1 PLAU PIP4K2C ZNF420 DIP2C PLCB2 ERAP2 SUN3 ABCA8 KCNH1 GABRQ ZIC2 HOXA7 FBXO27 COL16A1 SOX6 PCDH7 MAST1 ZNF799 RHOJ TSHZ3 FOXF1 DKK3 PERP SCX RARB DNAH17 PIEZO1 APH1B RAC3 NXPH3 KIAA0319 ITPR1 CDK5R1 CLGN MYLK4 KDM5A WHR1 ACKR3 MISFA ELFN2 SPANXB1 SOX8 KDM5D OAF FOXA2 LTBP1 VCAN GATD3 ZBTB7B CA8 TRPM8 SLCO3A1 TNNT3 GPR137B GASK1B SYNE3 MARCHF4 HENMT1 DRC8 COL1A2 FNDC3A ALDOC SLC6A17 SLC26A11 PAPPA2 YPEL4 PADI3 B4GALT6 TGFB2 LAMA4 SPANXC LYRM9 C1QTNF6 ACTL8 ARSB GPR39 ADSS1 CALB2 VPS52 LRP3 CPA4 TLCD4-RWDD3 BRME1 PRKCB PYROXD2 LRRC69 SLC6A15 MAP1B STMN3 TNN TFR2 PDK4 BEX1 AMPD3 SLC2A3 SHOC1 FPR1
